Paper: PMC3504799
Gene lists read by software from the paper's tables and supplementary files (Rummagene). Names were converted to human gene symbols, whatever the organism studied; row order is not kept.

Column: v1.xml-Table_2-Unnamed_0
Genes (9): ATF2, CCN2, DPYD, GRB14, MTUS1, PRKD1, RAB27A, RAB31, VCAN
